Paper: PMC6991635
Source: Rummagene, which extracts columns of genes from supplementary tables. Genes are given as human symbols even where the study used another organism, and not in the table's order.

Column: JCMM-24-1428-s001.docx-0-Abbreviation
Caption: according to their functional protein association network, using STRING (https://string-db.org/) (Figure 2B and File **S1**)  Click here for additional data file
Genes (32): AGO1, AMOT, ANGPT2, ARID1A, CALCRL, CSF1, CTH, ERBB4, EREG, GATA3, HMGB1, INSR, LPAR1, LYN, MAPK3, MED1, NRCAM, PLET1, PRKCA, PRKCE, PTEN, PTPRJ, QKI, RNF213, ROCK2, RORA, RUNX1, S1PR1, SMAD1, THBS1, VEGFA, YAP1
